Source: Rummagene, which extracts columns of genes from supplementary tables. Genes are given as human symbols even where the study used another organism, and not in the table's order.

Genes (9): LAMA5, WRN, GATA1, MLLT1, NACA, SETD1B, PARP1, TYK2, PER1
Column: main.nxml-Table_1-Genes

Paper: PMC11910244
